Paper: PMC9110439
Gene lists read by software from the paper's tables and supplementary files (Rummagene). Names were converted to human gene symbols, whatever the organism studied; row order is not kept.

Column: 43032_2021_Article_638.nxml--Genes
Caption: genes identified to date participate in GnRH neuron development and migration or secretion processes. FGF8/FGFR**1**  Pathogenic genes identified in KSANOS1 (KAL-1)FGFR1(KAL-2)PROK2PROKR2IL17RDCHD7FGF8FGF17WDR11SEMA3ASEMA3ESEMA7ASOX10HS6ST1NSMF (NELF)FEZF1PLXNA1SPRY4FLRT3DUSP6DCCNTN1HESX1AXL
Genes (21): AXL, CHD7, DCC, DUSP6, FEZF1, FGF17, FGF8, FLRT3, HESX1, HS6ST1, IL17RD, NTN1, PLXNA1, PROK2, PROKR2, SEMA3A, SEMA3E, SEMA7A, SOX10, SPRY4, WDR11
